Paper: PMC10036554 (part 5 of 7)
Source: Rummagene, which extracts columns of genes from supplementary tables. Genes are given as human symbols even where the study used another organism, and not in the table's order.

Column: 41467_2023_37353_MOESM10_ESM.xlsx-Sheet1-Unnamed_98
Caption: used for each cell class at each classification layer are provided in Supplementary Data **7**  Supplementary Dataset 7
Genes (119): GTPBP6, GRPEL1, JAM2, MIS18BP1, TXNDC12, HSPH1, TFPT, GNPTAB, CCND1, MYDGF, FILIP1L, ADAMTS1, PLOD1, YIF1A, NRG1, INTS6, ELL2, RBM19, JUND, NRGN, TRIP6, GEM, BCL11A, CHMP4C, TNIK, H2BC9, ENDOV, CTNNAL1, SEPTIN9, CBX4, CBX1, ABCC3, ORAI2, NUP214, SOX17, TGFA, PLBD1, SNX10, ST3GAL5, CD9, TGFB2, SEZ6L2, SAC3D1, TCF7, FLT3LG, NTMT1, OBSL1, GPR37, EED, COL3A1, NUDT4, MAZ, GYPC, CEP170, MRPL23, RECQL4, SMC4, GPC1, LMO7, GCHFR, ARID5B, RAB11FIP1, NCOR2, WNT7B, TLCD4, UFM1, UNC93B1, ZNRD2, PARD3, SYCP2, NKD2, HRAS, TGM2, CCDC28B, C11orf24, CPQ, PAK1, EPB41L3, ARHGEF2, BMAL2, PLAAT3, PREX2, GRINA, MPEG1, RRAS2, NADK, RHOV, ACSL5, MOK, MAFF, MARCHF3, COL14A1, CDH11, CRIP2, TAF10, MMD, ANK3, BNIP3L, ACTA2, SNX2, LAIR1, ZDHHC12, MRPL45, MSN, PLAUR, SYNE4, LMO2, GRM3, CDH2, SPI1, SCGB2A1, PRKCA, TMEM63A, AK4, SFRP1, BLCAP, TMPRSS4, CLEC7A, SLC2A6

Column: 41467_2023_37353_MOESM10_ESM.xlsx-Sheet1-Unnamed_99
Caption: used for each cell class at each classification layer are provided in Supplementary Data **7**  Supplementary Dataset 7
Genes (114): MRPL11, DAB2, NTMT1, CCDC6, FOSL1, HES4, DNAJB4, TGFBR2, HRAS, CTHRC1, NECTIN2, IFI16, CISD1, CPT1A, CRABP2, SCG2, PSAT1, ANKIB1, PYCARD, SCGB2A2, RGCC, MRPL21, TECR, SEC14L1, ARID5B, TSPAN5, TMEM254, RAMP1, FGFR1, KYNU, RXRA, C12orf75, FCHSD2, SMC6, VEGFB, AFAP1, MGAT4B, PRAF2, NOSIP, CCDC107, SPI1, ATF7IP2, SPINT1, MLEC, NDUFS8, EEIG1, ATAD5, MRGBP, RGS14, HMOX1, CXXC5, TMEM98, EIF5A2, BRI3BP, OSGIN1, BOK, SORBS2, MMD, DGKZ, ETV4, COXFA4L3, FMN1, CGAS, MDFI, MVP, ETS2, PRSS8, ZNF672, PLIN2, MED31, FABP4, NMU, HIPK3, ATP6V0E2, CD82, CNTNAP2, LMTK3, ST14, MRPL51, ST3GAL6, FADS1, LAD1, ORAI2, LIMD2, CD151, ETV6, PHLDA2, CD163, SH3BGRL, RHOD, GNG4, PPP6R3, TNFRSF21, GAS7, TPM2, FAM89B, LHX1, ARRDC1, S100A14, TMEM109, NHSL3, STARD10, PHPT1, GADD45A, ITM2C, RAB3IP, ARHGAP12, FKBP10, HOXB7, PDGFRL, HAUS2, MAL, EAF2, DMAC2L

Column: 41467_2023_37353_MOESM10_ESM.xlsx-Sheet1-Unnamed_100
Caption: used for each cell class at each classification layer are provided in Supplementary Data **7**  Supplementary Dataset 7
Genes (112): RASA1, RGS4, CCND1, SELPLG, MRPS30, ADAMTS12, ST14, A1BG, TUBB4B, PRPF8, SCGB3A1, IFI35, S100A9, CLDN5, TMEM147, TXNIP, SORD, PGM1, CD320, SYNGR1, DAPK1, PPP1R14B, ITGB8, CAPN3, EEIG1, CD151, GNPNAT1, SOX10, CLTA, OXLD1, TUBB2B, MRPL23, NF2, COA4, UVRAG, GALM, TAF10, COL18A1, IFT57, C1orf21, EXT1, LLGL2, NFIB, SMARCD2, SLC48A1, H1-3, ADA, GPR183, ECHDC1, LMO2, CD79B, MXRA7, GAL, GALNT6, RHOD, CTSH, GMDS, CNRIP1, SLC10A3, PIK3IP1, MPEG1, GNA15, CENPM, C3AR1, DHX33, YIF1A, PLAC8, CHN1, CTHRC1, SNX7, MYADM, PHPT1, NEDD4L, HEXA, CTSL, TFDP1, TFPT, CYB561A3, CDC34, NES, ETHE1, PPP1R9A, SKP2, BLK, IQGAP2, SPOCK1, MTCH2, PLBD1, FNDC3A, COL14A1, PCSK1N, LSM2, CLCN3, SERPINE1, EIF2B1, ENC1, SCMH1, KLF5, MCAM, MRPS7, RRP36, SDC1, FCN1, CXCL16, NDRG1, ZNF652, FGFR1, DOCK4, RUNX3, GPM6B, ARHGAP18, COL4A1

Column: 41467_2023_37353_MOESM10_ESM.xlsx-Sheet1-Unnamed_101
Caption: used for each cell class at each classification layer are provided in Supplementary Data **7**  Supplementary Dataset 7
Genes (113): KCNMB4, AKR7A3, HIPK3, PRSS8, SPARC, ZHX1, S100P, MRPL23, PSMB5, SLC39A13, IMMP1L, CTTN, MTCH2, MYH9, MRPL11, BIN1, GRAMD1B, JUP, A2M, WWC2, CRYZ, NDN, PEAK1, FBLIM1, IFI27, NUP155, ABHD12, YIPF5, NUAK1, SSRP1, UBE2Q2, ADISSP, CTSL, CISD3, IL33, MGP, PTPMT1, SPARCL1, SFRP1, PAK1, RCE1, GDF15, NRP1, S100A9, SQOR, TMEM134, AREG, OGN, ANXA6, RASGRP2, COL14A1, BET1L, GTF2H2, TMEM126B, FXYD3, CLDN7, HRAS, CDK2AP2, IRF1, KLF4, TAMALIN, ITGA6, NAV1, MICAL2, A1BG, MS4A6A, PCED1B, ASPN, SCG5, TLN2, IL1RAPL1, RABAC1, FAH, PRNP, RNASE1, TNFRSF21, MGMT, PARD3, BCAM, CMKLR1, PPP1R14B, ADAM28, TIMM8B, RPP25, RAB3B, PLAAT3, CLU, GPR37, ISG20, TALDO1, ALCAM, RALGPS2, CUL4B, SLC25A33, STAMBPL1, GZMH, UACA, SNRNP40, ID3, ENOSF1, LAMB3, SDC4, CDH2, DNAJC3, TBC1D16, H4C3, PLK2, TSPAN15, GULP1, TCEAL3, ARL6IP1, MED1, TUBB4B

Column: 41467_2023_37353_MOESM10_ESM.xlsx-Sheet1-Unnamed_102
Caption: used for each cell class at each classification layer are provided in Supplementary Data **7**  Supplementary Dataset 7
Genes (114): COA4, CD9, PFDN2, GZMB, ARHGEF2, EGR1, LSR, H2AJ, TMEM63A, HAPLN3, CBY1, TCF19, LRP1, F3, SDC1, NFIX, CTSC, EI24, WDFY4, COL15A1, CENPQ, MNAT1, BST2, ZNF24, ARMCX1, MACROH2A2, SLC25A37, EHBP1L1, CD2AP, GCHFR, KCNK1, ANKS6, SEMA3C, XBP1, RHOG, BIRC3, G0S2, KCNMA1, APOBEC3C, UQCR11, ASPN, NDUFS8, ZNF385A, SPRY2, GPM6B, RPP25, PRKCA, TIMM10, TRIB3, RARRES2, SSRP1, NFIB, UBE2L6, CKB, SLC30A1, CYP1B1, MS4A7, TBC1D7, FCHSD2, HERC4, DEPDC1B, EFNA5, SMCO4, RBBP8, TTC39C, SPDL1, EPS8L2, RRAS, HRAS, MAGEF1, LYN, ARL4C, TSPAN15, SCD, NNMT, MMP14, TBX3, ZFHX4, GLIPR1, CDH1, KDELR1, DDOST, HNMT, CCDC34, DMD, TTC39A, TSPO, VEGFB, NINJ1, ABHD2, GAS6, ARHGDIB, ADAM9, TGFBR2, NR2F1, RHOD, TRIM24, ABHD17C, PKN1, A1BG, ENOX2, LMO2, NUPR1, ETS2, POLR3C, FNBP1L, EVI5, GMPS, TNFRSF21, MUS81, STOM, CD151, CLEC7A, CLNS1A

Column: 41467_2023_37353_MOESM10_ESM.xlsx-Sheet1-Unnamed_103
Caption: used for each cell class at each classification layer are provided in Supplementary Data **7**  Supplementary Dataset 7
Genes (113): KCNMB4, PPP1R14B, CNPPD1, TLE4, PMM1, FKBP2, SLC7A5, COL8A1, NR2F1, DMKN, YWHAZ, LTBP4, NDUFC2, GNG2, C1orf122, ECM2, FUZ, ST14, MROH6, MRPL23, SLCO3A1, MGAT4B, VKORC1, GLIS3, IL1RAPL1, GLIPR1, TMSB15B, LPCAT1, PRXL2A, ABLIM1, MAP1B, MRPL15, MDK, FBP1, ANKRD13D, UXS1, ANKRD10, CAMK2N1, RAB13, MRPL21, NFKBIZ, NCKAP1L, CD151, TCEA2, SDF2L1, ADAMTS12, GTSE1, STC2, DDX10, RTN3, TLE1, LMO2, EVI5, SYNGR1, RRAS2, BSPRY, RASGRP2, OLR1, ASS1, SPOCK1, PRCP, APPBP2, RDH11, IGF2R, ITGA3, FKBP10, TSPAN13, IDH2, TPM1, SKAP2, LBR, CXXC5, SERPINB1, IFI6, TSPAN15, FBXO17, ADAP2, TBX2, COL15A1, COL5A1, HYOU1, CCDC6, TMED10, PLS3, SERPING1, AKT1S1, NDUFS8, TEK, LSM2, AMIGO2, SELENOM, CXADR, GSN, ALDH1A3, PBRM1, GNG4, RFLNB, CENATAC, AKIP1, KRTCAP3, LGMN, MRPL46, BTN2A1, SUN2, SERTAD1, PARVB, COL4A2, TPMT, S100A3, CDH2, DDAH1, ANXA3, SRPX

Column: 41467_2023_37353_MOESM10_ESM.xlsx-Sheet1-Unnamed_104
Caption: used for each cell class at each classification layer are provided in Supplementary Data **7**  Supplementary Dataset 7
Genes (111): PPARG, MLLT11, GAS7, ADGRG5, FAT1, FDX1, TCEAL9, SLC2A1, YIF1A, MAPK13, CRIP2, HOMER3, MUS81, ATG16L2, CDKN2A, SMIM22, APOBEC3C, SOX9, CST6, EHBP1L1, BLNK, GRAMD1B, ALOX5AP, COL15A1, OLA1, PHLDA2, PTGDR, RAB3B, PTS, EIF3H, GCLC, TASOR2, IFI27, FRMD6, NFE2L3, PMAIP1, TNFRSF21, ABCA1, ANGPTL2, MPC2, DAPK3, ALDH1A1, PKP3, EMP2, ERI1, ZZZ3, STMN3, SPI1, MICA, PTHLH, MRPL23, CLOCK, H4C3, SFN, CBFA2T3, PLP1, GNG4, ST3GAL5, YPEL3, C11orf24, YIPF5, MRPL27, CDC50A, FNIP2, HLA-E, DMD, RHOB, PLD3, KLF4, KLK10, CBS, SYTL2, NRP1, NT5C3A, BAMBI, DRAM1, RHOF, SLC2A3, SEL1L, GAR1, MTCH2, ANKRD29, RAC2, SRPX, SFRP1, SAC3D1, SDC2, SERTAD3, TRMT13, LTBP3, CCND1, SNX21, GSN, PPP1R14B, TFAP2A, SERPINE1, RAB40B, MIS18A, MSRB2, IL18, PIM3, TCF4, CREB3L1, CDH2, RBM27, MAF, GLIPR1, EGR1, EVA1A, NMB, SLC27A5

Column: 41467_2023_37353_MOESM10_ESM.xlsx-Sheet1-Unnamed_105
Caption: used for each cell class at each classification layer are provided in Supplementary Data **7**  Supplementary Dataset 7
Genes (108): ANK3, CCPG1, DUSP5, CYRIB, DGKZ, FBXO27, EED, TMC5, APOC1, ACAT2, PIERCE1, MAP7, DCP2, SIRAL2, ZWINT, A1BG, PHLDA2, PSMB9, NAIP, MFGE8, HBEGF, CDK2AP2, KLF4, IGFBP2, TPRN, CEBPG, SH2B3, PRKACB, FAM3A, SH3BGRL, CTTN, EEIG1, BGN, MMD, MRPL11, CXXC5, UGDH, BOLA1, ANGPTL2, CEBPD, CARD10, DHRS3, ANKRD13D, CDK6, MOSPD1, MXD4, CLDN6, CCDC34, TFPT, ZNF622, SOCS2, CERCAM, DHRS7, COXFA4L3, CHMP4C, RHBDD2, DDX52, ANP32E, ID2, FNBP1L, SSRP1, COL4A5, TES, COL24A1, KCTD12, PAK1, FRMD6, PCBD1, ST6GALNAC2, JAML, DEPDC1, COX16, ACSL4, SGCB, AGR2, MLPH, CXCL16, SH3BP5, ETS1, SCRN1, PARD3, PLA2G12A, PMP22, DESI1, BHLHE41, PRR11, MACROD1, AK3, GPC1, ANGPTL4, GAL, NSUN2, TCEA2, BCAT1, GSN, MPEG1, IGLL5, SLC7A11, IDH1, SH2D3A, EVA1A, BICD1, PFKP, GPRC5B, EI24, PRKCA, ESRP1, ST3GAL6

Column: 41467_2023_37353_MOESM10_ESM.xlsx-Sheet1-Unnamed_106
Caption: used for each cell class at each classification layer are provided in Supplementary Data **7**  Supplementary Dataset 7
Genes (109): PTPRE, SYNGR1, INPP1, MT1G, KDELR3, PRKCA, PRKCH, TRIM16, STXBP6, ALDH2, MS4A6A, ZDHHC16, LDOC1, SPARC, TNFRSF12A, VMO1, NFE2L3, ZNF22, STIM2, SNAPC1, PORCN, MMD, CLEC11A, ST3GAL4, MAD2L1, ASPHD1, GPR183, NMT2, PAX5, TP53I11, LOXL2, TMEM98, KIF23, TRIM37, SHISA2, SLC15A3, VAT1, ZMIZ2, AQP3, TESC, ISYNA1, AFF3, EFEMP2, TIMM10, CDH13, INTS14, MTHFD2, PICALM, DLC1, ATG16L2, FKBP5, SH2D4A, DGAT1, STARD10, TMED3, SNX10, CCT2, PLP1, ZMIZ1, TXNRD2, RCN1, SLC31A2, HHEX, DHFR, MAP3K8, TUBB2B, MRPS16, MCM10, MDH1, CST7, CDCA4, CCDC90B, TFPI2, TRMT13, DNAJC4, ISG20, COL5A1, BNIP3L, UNC93B1, ZNF385D, GSTM3, ZNF770, DYNLT2B, CCDC34, TUSC1, HIPK2, NMRAL1, COL1A1, NES, PRR16, GSN, TIMP2, AKR1C2, RASSF7, RTCA, MRPL21, CD82, CCND2, NRGN, NHP2, PHACTR2, NDUFS8, STOM, NOTCH4, DERL3, VWA1, ARRDC1, DEAF1, CERCAM

Column: 41467_2023_37353_MOESM10_ESM.xlsx-Sheet1-Unnamed_107
Caption: used for each cell class at each classification layer are provided in Supplementary Data **7**  Supplementary Dataset 7
Genes (113): CD59, CAPRIN2, PMP22, COL5A1, CD2BP2, ASPHD1, RPP25, STOM, CNP, MTUS1, TNFSF13B, DHRS3, NXN, TXNRD2, LYPD1, CMTM4, ADIRF, ENG, SERPINH1, HTRA1, SCNM1, FKBP11, LGALS3BP, SPRED1, ZFAND2A, MRPL21, RILPL2, ABHD17C, CAMK2N1, TPST2, KCNE3, RPP38, EEPD1, SERINC2, CD4, TIMM8B, ERBB3, SRGN, TIMP3, TRMT61A, TSPAN5, ZNF703, TMEM120B, ITGB8, C6orf120, TOLLIP, SLC39A6, HSD17B1, HNRNPK, CMTM7, ZNF677, CCND1, LRATD2, MRPS16, ACAA2, TBC1D16, SPN, NCOR2, SH3YL1, MLST8, PTGDS, CTXN1, SS18, CCDC80, WDFY4, HYAL2, RAC2, RASSF4, NINJ1, POLB, PDLIM4, PPP1R14B, CD163L1, ANKS6, AP2A2, MS4A7, MUS81, MTREX, HMGB3, FLNB, COL4A5, CCNY, GSN, TMEM45A, NFIX, QPRT, MYBL1, DR1, OXLD1, FAM91A1, MRPL3, ID2, DSP, KRT81, EEIG1, SYK, ARL5B, SYNE2, RIPK2, CDCP1, GPX8, NRN1, ADK, ETV1, ABHD2, CITED2, DPYSL3, RILP, IDH2, HOXC10, FGF7, FCHSD2, CASP1

Column: 41467_2023_37353_MOESM10_ESM.xlsx-Sheet1-Unnamed_108
Caption: used for each cell class at each classification layer are provided in Supplementary Data **7**  Supplementary Dataset 7
Genes (110): MAP7, RAB38, WWTR1, ANXA3, ST14, TLCD1, CLCN3, CDH1, JAML, TXNRD2, VAT1, EHBP1L1, FECH, GCHFR, PPA1, EI24, CITED2, CIBAR1, COMTD1, FOXA2, NTAN1, MMP2, MYH10, PRXL2A, IFITM1, SLC40A1, BRI3BP, RAB20, SET, N4BP2, ADD3, NUP88, SKA3, DDAH1, SMARCD2, GSTM3, DEK, MARVELD1, DLC1, PLCD3, VWA1, ARRDC1, TNFRSF21, BLVRA, SLC48A1, ICAM1, NPM3, MTCH2, TBC1D7, COA1, ERBB3, PRKCA, NRAS, DST, AHNAK2, TRMT6, TMX4, MDK, KCTD1, HLA-DRA, PPP1R13L, NUTF2, CCL2, BIN1, FAM107A, LDOC1, TRIM29, SELENOM, SLC38A1, ENG, CCND1, EGFLAM, CARD16, TGFB1, CTTN, LRBA, TUSC2, PAK1, PCBP4, PHLDB2, MRPL51, XBP1, NIBAN1, CDA, PLEKHO1, PLK2, CCT3, NES, TXNDC11, TMEM63A, MLLT11, POFUT4, SDC4, EGFL7, PSD3, FLT3, ZNRD2, CSGALNACT2, COA4, GPR65, ADGRG1, MDFIC, ZDHHC17, ZWINT, KHDRBS3, PTGDS, AIF1L, FLOT2, MYLK, PCID2

Column: 41467_2023_37353_MOESM10_ESM.xlsx-Sheet1-Unnamed_109
Caption: used for each cell class at each classification layer are provided in Supplementary Data **7**  Supplementary Dataset 7
Genes (106): CEP170, VEGFB, STC2, LHFPL2, MALL, DKK1, PPIF, MLF2, SSRP1, IL10RA, MDFIC, CENPN, IFITM3, NOPCHAP1, PDE3B, FBXO27, LGALS1, SPP1, ZNF655, ZNF511, MTCH2, VCL, CCL18, TBX2, MTUS1, AKT1S1, SLC44A4, PSTPIP2, NPDC1, NUDT2, SAPCD2, MYO10, KLHL23, UXS1, DOCK5, FAM89B, TRAM2, NUDCD1, KLHDC3, TP53I11, TFAM, ITM2C, NUS1, STAMBPL1, TSPAN4, TCIM, TFAP2A, COXFA4L3, CORO1C, GRAMD1B, NRIP3, ORAI2, PYROXD1, CXCL12, PAK1, ETV4, MARVELD3, NUDT22, EGFL7, GNPDA1, PROM2, ZKSCAN1, SLC39A4, AGPAT1, MARCHF2, OGFRL1, ADAMTS9, KCTD12, MPPE1, NMI, ADK, SNCA, STRBP, GULP1, GATA3, BST2, COL4A2, TNFRSF14, ANXA6, TRMT61A, NPM3, MACROD1, BLNK, NRGN, LAMP1, HAGHL, EI24, CMTM3, PSMB8, COA4, CTXN1, CMTM4, IFITM1, ESRRA, CNP, SLC27A5, MORC4, NT5DC2, DDAH1, INSIG1, YIF1A, TNFRSF17, BET1L, GCHFR, AKAP17A, CCDC88C

Column: 41467_2023_37353_MOESM10_ESM.xlsx-Sheet1-Unnamed_110
Caption: used for each cell class at each classification layer are provided in Supplementary Data **7**  Supplementary Dataset 7
Genes (108): SYNGR1, EIF5A2, PDGFC, CEP57, ARID3A, RNASE6, GCLC, CSNK2A1, PTMS, VAT1, CARD10, PTEN, PARD3, IFI16, RELB, TFAP2A, LTA, EDN1, NUDT8, NAV1, FRMD6, MEI1, LYSET, DCAF10, CHRAC1, IGF2, TPST1, CASP1, SSX2IP, AHR, LTBP2, MBOAT2, DCUN1D5, TSPAN3, HEG1, CLDN4, RAB25, SULF2, CCNY, AP2A2, STMN4, C12orf75, NDUFC2, BAMBI, GCSH, COMMD9, XAB2, PLS1, HEXA, PHB1, SSRP1, PPP1R14B, NPDC1, VEPH1, GUF1, IFITM1, HTRA1, PSD3, IMPDH2, CFAP68, VCAN, BCAS3, HERPUD1, DUSP5, CD151, TMEM9, GPR183, PXMP2, COL4A2, CTNNBIP1, SHTN1, SMG1, JAML, ADSL, LSP1, CMTM7, BTN2A1, USF2, MRPL11, RALGPS2, MDFI, ITGA5, EVL, TLE1, KRT13, ALKBH5, BDH1, MRPL46, COL3A1, CLIC4, IFITM2, SLC7A11, DHX33, FKBP4, TMED1, DPEP1, HELLS, ANK3, SAPCD2, SELENOM, GBP5, PPP1R16A, IFI27L1, HSPA1A, QSOX1, CDH1, WDFY4, SETBP1

Column: 41467_2023_37353_MOESM10_ESM.xlsx-Sheet1-Unnamed_111
Caption: used for each cell class at each classification layer are provided in Supplementary Data **7**  Supplementary Dataset 7
Genes (108): CD81, CARD16, TRIM8, FBLIM1, WIPI1, SELPLG, CD151, GSDMD, MUS81, TMEM106C, IL18, EGFR, NOB1, TSPAN4, STIP1, TRIB2, NRGN, KLHL42, CD9, BOK, CCDC28B, CDC20, IMPA2, G0S2, PRPF3, CSGALNACT2, BICC1, DCUN1D5, SLC20A1, CENPV, PAK1, LY6K, SLC25A19, FUT8, TNFSF13B, DOCK5, ARL6IP1, HES6, NSMF, FEM1B, ZFTRAF1, CLDN7, AVPI1, NPEPL1, WDR54, NEU1, SAV1, RNASE1, CHMP4C, ST18, PSAT1, ANXA3, CDC42SE2, CXADR, SUZ12, CCDC186, FZD2, SMIM14, PAFAH1B3, PPP1R14C, NECTIN1, TFPT, MYH10, CSAG1, MGLL, STK24, MIA, TTLL12, POLR3C, JUP, GINS2, ARID5B, SMTN, GLIS3, DKK3, GSTM3, CCZ1, UBAC1, LMO2, SIGIRR, FAM177A1, PPP1R14B, PLAC8, CCND1, CXCR3, MARCHF3, DNAJC4, CRELD2, SCCPDH, MFAP4, FOSL1, FERMT1, SLPI, SERPINE2, CCNB2, FYRD1, PPP2R5C, IFITM1, TMEM208, DUSP6, PRXL2A, PRAF2, ENC1, PARVA, TSPAN15, TIMM8B, PTPRE, PSMB8

Column: 41467_2023_37353_MOESM10_ESM.xlsx-Sheet1-Unnamed_112
Caption: used for each cell class at each classification layer are provided in Supplementary Data **7**  Supplementary Dataset 7
Genes (107): HSPG2, MAD2L1, FOSL1, METRNL, ACADVL, EXT1, HOMER2, SLC7A7, TLE1, NLE1, TLCD1, BLNK, CLEC4C, NPEPL1, IL10RA, TBXAS1, COA4, BCL2L1, RAC3, ANKRD12, FILIP1L, ABCC3, RGS10, MICU1, ZFP36, COL18A1, LUC7L, RRAS, CTSD, SMCO4, ST18, EI24, POLR3A, SWAP70, SMIM22, PMEL, TRPM1, APLP2, MRPL51, FTSJ1, RORA, TMEM97, UBL3, TRIM22, RCN1, NECAB1, MACROD1, AKR1C3, MED21, OGT, ADAM8, DHRS7, PRKCA, MGAT4B, SLC2A4RG, YIF1A, GAS6, NUDT1, BEX4, FNDC3B, PDCL3, NAMPT, NACC1, LSR, TIMP2, PPP1R1B, ENAH, ZC3H14, ADD3, PCBD1, FAM91A1, BMAL2, CORO1C, CD2AP, FZD2, PLXND1, DHFR, C11orf96, ASH1L, LGALS3BP, SH3BP1, SLC39A13, PLAUR, VRK1, CFLAR, TCEAL3, VAMP5, PRPF3, POGZ, NUPR1, GPR160, FKBP10, RDX, ATAD2, APEX1, GDF15, SFRP4, CNRIP1, ABLIM1, EGR1, LDOC1, FBXO5, DNAJC5, TYMP, PKIG, FADS1, TP53I13

Column: 41467_2023_37353_MOESM10_ESM.xlsx-Sheet1-Unnamed_113
Caption: used for each cell class at each classification layer are provided in Supplementary Data **7**  Supplementary Dataset 7
Genes (108): PTTG1, ARHGAP27, GALNT18, MRPS26, CMTM3, YIF1A, JUP, HTRA1, POLDIP2, GPC6, DDIT4, SGCB, CLEC4A, DUSP5, SYCE1L, PSAT1, PARD6B, GMPS, ARSA, CD59, TAOK3, ACSL4, AAGAB, SMIM14, COX11, PROC, TMEM63A, SERPING1, NOB1, RHOC, CYGB, CXADR, PPIL1, MYL6B, TIMM8B, C1orf53, SWAP70, NDUFS8, NDUFC2, LAIR1, INHBB, SLC35B1, CCL2, TYRP1, SLCO2A1, TIMP3, MRPL16, SHOC2, SERINC2, HOOK2, FGD4, BCAT1, PDE4DIP, ARHGAP35, SPATA20, SPDEF, HOXA3, MCTP2, PODXL2, HSBP1L1, APLP2, TLCD4, SMIM22, MRPS16, CYB5A, LUM, VKORC1, C1orf21, BCL7A, CXCL14, PYGL, RNASE6, DUSP23, SAMD12, PKP2, MED21, SNX10, FGFR1, NECAB1, RIMOC1, RCN1, VSIR, GAS2L1, PLXDC2, PTMS, LGMN, PCGF5, VCL, RUFY3, BIRC3, THOC1, SLC38A1, ANKRD13A, LY6K, CTBP2, BMAL2, DDX52, PRKCA, COMMD5, CD55, FAM229B, CWC27, SPDL1, RBPMS, AXL, OSGIN1, CD81, POLD2

Column: 41467_2023_37353_MOESM10_ESM.xlsx-Sheet1-Unnamed_114
Caption: used for each cell class at each classification layer are provided in Supplementary Data **7**  Supplementary Dataset 7
Genes (107): TLCD5, CLIP1, MYO10, LMO2, CAPS, FMNL3, CCDC186, BCAT1, ARHGAP17, JUND, NDUFS8, TPP1, PLSCR1, YBX3, SLAIN2, MRPL21, MITF, SERPINA1, BCL2L1, NCOA4, TIMP2, IFI27, GEMIN6, PRXL2A, MAF, VGF, PLXDC2, RAC2, SLC43A3, JUP, SOX9, TIPIN, NETO2, IL21R, ADIRF, CD82, DENND10, NDRG2, TXNRD2, MDK, DCUN1D5, PTEN, NABP2, ZNF354A, GSTO2, KCNMA1, CHLSN, LRRC59, PRDX3, SSRP1, AKR1C1, TOR1AIP2, CDK4, MARCHF1, ETV6, SEZ6L2, VRK1, TMEM237, SPATS2, ITGAL, EFNB2, SLC9D1, FARP1, RARRES2, TOR4A, NHERF1, TM7SF2, ZNF664, CD59, DECR1, TMEM98, SLC15A4, MSI2, PLAAT4, SAMD12, TLR7, ROGDI, EXT1, ZNF385A, QSOX1, SNCG, COPRS, RNF168, TRIM16, IFNAR2, DYNLT2B, TUBB2A, ORAI2, CDH2, COL3A1, NCAPD2, C1R, MYC, PDLIM1, ABHD12, FJX1, TMEM254, FOXM1, ITPRID2, HOMER2, EI24, SYCP2, ODC1, CBR3, ADAM10, ENPP2, SPRY1

Column: 41467_2023_37353_MOESM10_ESM.xlsx-Sheet1-Unnamed_115
Caption: used for each cell class at each classification layer are provided in Supplementary Data **7**  Supplementary Dataset 7
Genes (104): MED1, ADORA2B, LAMB1, MCRS1, ING1, MIS18BP1, TOLLIP, ATXN10, HELLS, CNPY2, ESCO2, SPHK1, SGMS1, GULP1, POGZ, KYNU, GPRC5A, EDN1, MRPL21, EFEMP2, IFI6, CENPM, AK4, EVA1A, SRM, FOXD1, HAGHL, RNF43, HES6, WIPI1, PTPRE, STX3, KRT19, TRIM8, CDC34, PRMT5, WARS1, SCO1, SLFN5, H2AC20, TM4SF1, KRCC1, TEAD4, ENPP2, DDX39A, ABHD17C, APLNR, RNF139, NMT2, SPINT1, BSPRY, PDXDC1, MS4A1, CD59, PTPRD, CDC42SE1, NREP, CD79B, HSPA12A, LPCAT2, NINJ1, TBC1D16, TGM2, BIRC3, LZTS2, GSN, TUBB2A, SERPINF1, CREBZF, ALOX5AP, STAT3, NPM3, NCEH1, SERPING1, PCBD1, SLC25A39, VAMP5, CITED4, APOC1, ZFTRAF1, HRCT1, RBM4, ZNF24, NR4A1, CCND1, SYDE1, LEPROT, SLCO3A1, TIMM8B, PLBD1, ATG101, TMX4, PLCB4, CLEC12A, CTSC, LAMB3, NCOA4, RBM27, COXFA4L3, ZDHHC17, ADIRF, MXRA5, SPATA13, IL6ST

Column: 41467_2023_37353_MOESM10_ESM.xlsx-Sheet1-Unnamed_116
Caption: used for each cell class at each classification layer are provided in Supplementary Data **7**  Supplementary Dataset 7
Genes (106): SLC24A2, ARF3, FKBP4, ICAM2, VAMP5, RHOD, BEND6, SPECC1, TNFRSF14, IL16, SLAIN2, RASSF3, OPN3, PCSK1N, PRSS8, PTPRE, SDHD, MAGOHB, FAT1, ELF3, CD248, LRRC61, EREG, IRAK3, SPI1, TSPAN15, SPINT2, BSPRY, ALCAM, RIN3, NRGN, LONP1, RAI14, CHORDC1, EI24, FBLN1, PTK2, MRPS16, ECHDC1, XAB2, NUSAP1, RNF24, TNFSF10, COL5A2, CDC34, CCNK, TCOF1, MGST1, CCL5, CORO2A, NIPBL, PRCP, HSBP1, MARCHF9, F12, SOX9, SLC39A4, CYB561A3, EFEMP2, RAB20, CCDC183, NAT14, CCND1, NPM3, SOX4, PLEKHO1, TRIM8, FOSL2, ADD3, FNBP1L, DMAC2L, CBR3, ZNF511, COA4, YWHAE, CDK4, ZFAND1, HRH2, MT1M, N4BP2L1, SLC25A39, INF2, CD83, RSU1, UTRN, RAD1, SLC39A6, KHDRBS3, COL6A3, RHOB, SERPINH1, ANXA3, QSOX1, CXCL16, SYTL2, LYPD1, RESF1, CENPU, HEXA, PLGRKT, SLPI, PLTP, PTMS, ZEB2, CCND3, INPP1

Column: 41467_2023_37353_MOESM10_ESM.xlsx-Sheet1-Unnamed_117
Caption: used for each cell class at each classification layer are provided in Supplementary Data **7**  Supplementary Dataset 7
Genes (103): RAB11FIP1, ECI1, GPX3, TAMALIN, ARID5B, NF2, EGFR, MRPL51, PLD4, PALS1, FAM89A, TBC1D9, TCEAL3, CLEC4A, CD70, PPM1G, CYB561D2, NIBAN1, SERPING1, H2AC20, NENF, PTPRD, NETO2, NPM3, SNF8, CCL4, BAMBI, SVIP, CRABP2, FN1, ASB1, LRRC26, TPST1, LY9, TFPI, SLC12A2, NOC3L, ATP6V1B2, CREB5, PRNP, PRCP, ETV4, CISD1, DKK1, LRRK2, SHOC2, FZD4, CTSF, PHLDA1, ENC1, SQOR, SLC27A5, MXRA7, CREBZF, MMP9, VMO1, TLCD1, MYO1B, RAB31, CD4, BNIP3, ACSL1, ZDHHC17, UBXN1, CRB3, PRSS23, HS3ST1, TRIM7, MMP11, SNCA, LSR, SMYD2, PTPRE, COA4, SEZ6L2, VOPP1, HSPA1B, CTSH, DPP8, SMC6, BIRC2, PDZD8, PRKCA, LMCD1, UGCG, GPRC5A, EPB41L2, GPR183, TMEM106C, SMS, IKBIP, WIPI1, PET117, ZCCHC17, ME1, CD248, LLGL2, CFD, MOB3B, HOOK3, CENPM, NUP155, DIAPH1

Column: 41467_2023_37353_MOESM10_ESM.xlsx-Sheet1-Unnamed_118
Caption: used for each cell class at each classification layer are provided in Supplementary Data **7**  Supplementary Dataset 7
Genes (100): COPS3, SLC24A2, PMP22, PMF1, CTXN1, TGFBR2, RHOB, NR4A1, MYCBP, ARHGAP27, VAMP5, RBP1, CD55, ACAP3, NOPCHAP1, RRP36, MS4A6A, PRSS23, CLEC4E, DZIP1, CCDC74A, CARD16, CLEC4C, MRPS35, H2AJ, TAP1, MAPKAPK3, SPINT1, SERPINH1, TRIB2, USP22, SEZ6L2, SOX9, USF2, ZDHHC3, TUBA1C, TOMM40, SLC27A5, SMURF2, SRCAP, LLGL2, FRMD4B, TCEAL3, BIN2, ZG16B, DENND3, CLN8, PRKCA, PLGRKT, ITGB4, BUB1B, LRRC59, DSP, MBOAT2, GNG4, BCL2A1, TM9SF2, CD82, MRPL51, SEC11C, SEC14L1, PCBD1, CHPT1, PPP1R18, CTSH, RAB3B, YBX3, SEH1L, DENND10, CHD1L, LTAP1, PRUNE2, RDX, CTSF, IGFBP2, SLC35D2, GOT2, PGM1, NNMT, WASHC3, TMX4, ACP5, IKZF3, RASGRP2, SLC33A2, PIK3IP1, OLFML3, PROM2, PIM2, PLOD3, UGDH, NOTCH3, COPS7A, BOLA1, TC2N, NEU1, HOOK2, TJP2, CD4, ENOSF1

Column: 41467_2023_37353_MOESM10_ESM.xlsx-Sheet1-Unnamed_119
Caption: used for each cell class at each classification layer are provided in Supplementary Data **7**  Supplementary Dataset 7
Genes (101): LLGL2, NTPCR, P2RY14, TLE4, NME1, ENTPD6, IL18, ST6GALNAC1, RBPMS, TCEAL3, MS4A4A, RBM47, PTS, SF3B4, MYOF, MRPS16, GAS6, PFKFB3, MRPS5, BST2, CCL2, SLC38A10, MOSPD1, GRK6, CLEC12A, RFC2, CLEC4E, PSAT1, NAV1, FES, MLEC, KCTD1, IRS2, TMEM132A, MGST1, TRPM1, ARHGAP11A, CLIC4, SNAPC1, SMAGP, HSD17B11, DNAJB1, RMND5B, ST3GAL4, DYNLL2, PSMB9, KLK6, PRUNE2, SPATC1L, GNAI2, APOBEC3C, SPR, IGSF6, PTPN6, EIF4EBP1, CDCA7L, MT1G, SPRING1, LILRA2, SLC6A8, TMEM106C, RBM38, CD59, ZFHX4, MAGEA3, FZD4, SLC48A1, SLC38A1, NNMT, STAT6, ZNF385A, NUP88, TBX21, HMGN3, RRS1, TAGLN, ST14, LGALS3BP, FAM107B, BACE2, NR2F1, MTAP, ATG101, ABHD12, TGFA, FOSL2, NUP210, AEBP1, SERPINH1, C12orf75, TXNIP, MT1E, PLIN3, NDUFC2, GOLGB1, MLF2, SF1, HMGA2, MNS1, ARHGAP27, LASP1

Column: 41467_2023_37353_MOESM10_ESM.xlsx-Sheet1-Unnamed_120
Caption: used for each cell class at each classification layer are provided in Supplementary Data **7**  Supplementary Dataset 7
Genes (97): DUSP4, ETS1, REXO2, CAVIN3, PPP3CA, HMOX1, ITGA3, CENPA, ALCAM, SERTAD1, HDAC3, SIRPA, ADM, HOXC8, NRGN, ZDHHC17, R3HDM2, MAPK13, TFF1, RNASE6, TUBB2A, RAB22A, SLC44A1, UCP2, FLOT2, AXL, PRXL2A, ATP8B1, GPX8, NUAK1, SRGN, SPINT1, RDX, HEBP1, SKAP1, TK1, SOX9, AGTPBP1, TIPIN, MTX1, NUPR1, CDH3, TMEM106C, MS4A7, SNRPF, LAD1, YTHDF1, MCAM, STARD10, TMEM203, QPRT, SLC25A16, CKB, SPATS2, C1S, AKIRIN2, WWTR1, RESF1, PYGB, CLEC4A, CIITA, SEC11C, LDB2, CCDC57, FXYD6, NOC3L, CCL18, AIFM2, NUP88, DCT, ARHGAP21, PRSS23, TCOF1, RNF24, TMEM51, KRT8, CLEC7A, ARMCX1, CUX2, CD68, TRIB3, GPS1, SLAIN2, NOP14, PTMS, AHSA1, STARD3NL, PTPN12, PDE9A, AHI1, TRPV2, PFKL, RUNX1, CHKA, LAPTM4B, CAMK1, PHACTR1

Column: 41467_2023_37353_MOESM10_ESM.xlsx-Sheet1-Unnamed_121
Caption: used for each cell class at each classification layer are provided in Supplementary Data **7**  Supplementary Dataset 7
Genes (97): BANF1, MAP3K13, TBX3, PPHLN1, BIRC5, TFPI, TCF4, CNRIP1, CAMK2N1, TPST2, CCT2, CYB561D2, KRCC1, SLC7A5, LOX, IRAK3, KCTD1, KNL1, GZMB, TPGS2, KRT18, CLEC4E, GCLM, IGF2BP3, MIMS2, TFF3, ORC6, IMPA2, SPINT1, DDR1, TRIP13, PRXL2B, KLHL5, DRAM1, SMURF2, PTGER4, LMAN1, AP1S2, AXL, SUZ12, CPPED1, MCRS1, BCL2L1, SYNGR1, ESAM, STXBP2, PLGRKT, DNAAF2, ITPK1, RAP1A, SLCO2B1, PEG10, PYCARD, EI24, YBX3, NNMT, PSMB5, SQOR, COPS8, ECM1, MMP2, TMEM98, TCEAL3, CLDN7, TUBB2A, TUBA1C, MYL9, CLSPN, VAT1, TESC, TBC1D2, KLF5, RDX, UVRAG, TIMM44, WHRN, BCL7A, PCSK1N, CD300A, SLC38A1, CDK11A, DUSP9, XTBD1, MVB12B, FAM229B, ZNF385A, CERS4, TMEM106C, PDLIM4, EMX2, THY1, ATAD2B, OCIAD2, NOPCHAP1, GSDMD, LRRK2, SLC44A1

Column: 41467_2023_37353_MOESM10_ESM.xlsx-Sheet1-Unnamed_122
Caption: used for each cell class at each classification layer are provided in Supplementary Data **7**  Supplementary Dataset 7
Genes (95): FADS1, TEAD1, CDKN3, BIN2, MATR3, GLRX3, GDE1, NXPH4, MRPL12, TACSTD2, CMTM3, NIBAN1, COL9A3, PLXDC2, TMEM158, TYRP1, CLEC12A, SMAGP, SYNE2, VEGFA, GULP1, NRG1, SORT1, DSC2, EHD1, APOE, ARL4C, NHERF1, CERCAM, ST6GALNAC4, CISD1, WIPF1, TAGLN, MIEN1, MMP2, LIMA1, MCAM, CCND3, TIMM8B, CTSC, NOP14, ESCO2, ATP6V0D1, RRBP1, GJA1, KCNMB4, LOXL2, BHLHE40, PPP6R3, KDR, CYB5B, SLC15A4, CAPG, USB1, C12orf75, ADAM15, ROBO4, SPATA20, AMZ2, TMOD2, SVIP, TIPARP, FOS, TAF1D, NME1, VPS29, FIBCD1, TP53, NT5E, POLR1G, IVD, SSRP1, OPTN, FGGY, MVB12B, MORN4, PKP2, CDH1, IGSF6, MORC4, GPX1, PLBD1, SAPCD2, CNPY2, CCT4, ZFC3H1, TUBB2A, TUBA1C, UGGT2, ERI3, ZCRB1, ZNF444, PLIN2, EMB, EGLN3

Column: 41467_2023_37353_MOESM10_ESM.xlsx-Sheet1-Unnamed_123
Caption: used for each cell class at each classification layer are provided in Supplementary Data **7**  Supplementary Dataset 7
Genes (92): ENO2, KCTD1, CHD7, PYCARD, PAWR, CENPM, MXRA7, THY1, PAM, AHNAK2, NSMF, SCCPDH, PIGH, STK17A, CORO1C, APOC1, EMCN, MLLT11, LMAN1, SMCO4, CDC42EP1, STAT6, SRM, NEXN, SLC25A19, SCD, TMED10, CYTH1, OSBPL8, NIBAN1, FYN, TUBA1A, RASSF7, GALM, TFF1, RBFOX2, THOC3, FGFR4, HM13, ICA1, DNAJB2, TMC5, SMUG1, FJX1, DUSP4, SH2B3, CSF1R, ESAM, PRKCA, GNPNAT1, LRRK2, N4BP2L1, VAMP5, DNAJC9, AP1S3, VPS13A, PTGDS, KRT8, PLOD1, ESCO1, CLEC7A, GPC1, ATM, MLF2, UCP2, CDK4, NNMT, PXMP2, GDF15, FANCI, TMEM106C, TMEM98, SLIRP, CCDC80, AKR1C3, DDIT4, MRPL51, CSRP2, MAP4K4, HOOK2, PDLIM4, PKN1, NOP56, ADD3, DSG2, FLI1, CXCL12, CCNG1, LPAR1, MFSD12, FAM171A1, CXCL16

Column: 41467_2023_37353_MOESM10_ESM.xlsx-Sheet1-Unnamed_124
Caption: used for each cell class at each classification layer are provided in Supplementary Data **7**  Supplementary Dataset 7
Genes (93): NOTCH2, ITGB4, SMARCD2, MLLT6, PFKFB3, TP53, DNAJC4, OAF, PRKAA2, ZNF385A, PWWP2B, BOK, FASN, ABCA2, GNG7, ANKRD10, TGFB1, PCID2, SLC25A24, TBC1D4, C9orf40, REXO2, ALDH2, ETS1, KLK6, VGF, TFPI2, HAS3, TMEM205, NRP1, CMTM3, CENPC, ERGIC3, MLF2, SOX9, ARHGAP11A, PARP1, DHTKD1, PLBD1, CD7, TUBA1C, R3HDM2, MRPS26, CBR3, POLD4, IL18, LGALS3BP, TMPO, ROBO4, USP9X, CHD7, UXS1, CRABP2, KRT18, DAB2, BCL7A, GLRX5, MYL6B, LRRCC1, BDNF, LGMN, SLIRP, FERMT1, IKBIP, CD68, SDSL, RCAN1, TLE4, ITGAX, CHPT1, TRNP1, AURKA, CFD, TSPAN8, IL4I1, TNNT1, LAP3, MRPS16, PSMB5, SLC39A3, FAM241A, ZNF536, SIKE1, NUDT16, NUDT5, ABCC4, CXCL12, FXYD3, PIGH, RASD1, AIG1, ARID5B, GDF15

Column: 41467_2023_37353_MOESM10_ESM.xlsx-Sheet1-Unnamed_125
Caption: used for each cell class at each classification layer are provided in Supplementary Data **7**  Supplementary Dataset 7
Genes (93): VRK1, CELF2, HMBS, STEAP1, GRINA, VPS35, SKI, MRC1, PRP4K, ZNF428, NRP1, SPRY1, CDCA7L, PMP22, ABLIM1, SPPL3, RNF125, HNF4A, CARNS1, DKK3, POMGNT1, SRGN, WIPF1, VEGFA, RNF24, FLT3, GPANK1, CRABP2, STK38L, NRBP1, COL17A1, GTF2A2, CYB5A, TBL1XR1, NOPCHAP1, PLAU, CNPY2, LRP1, HDGF, FKBP1B, ACSL4, SLC15A4, DCUN1D5, ROGDI, CYP46A1, CLEC12A, CDKN3, PLAC9, DAB2, EPS8, SPAG4, IGFBP6, BIRC3, RGMB, USF2, TFPT, PSAT1, STAT1, OLA1, KRT8, RASSF3, PTMS, MIS18BP1, DDX10, MKKS, ITPR2, HEXIM1, ARID5B, NFIX, SWI5, COMT, AKR1C1, SMARCC1, RHOB, LRRK2, GAS6, IL11, THY1, ZNF652, FPR3, PLAAT3, KIFC3, KRTCAP3, C1orf21, MRPL46, MGST2, CKAP4, CLDN4, PFKL, FGFR1, C12orf75, TGM2, HELLS

Column: 41467_2023_37353_MOESM10_ESM.xlsx-Sheet1-Unnamed_126
Caption: used for each cell class at each classification layer are provided in Supplementary Data **7**  Supplementary Dataset 7
Genes (91): EIF5A2, ALDH1A3, ATF5, NHP2, DKK1, ID2, MMRN2, CCDC107, DRAM1, SLC33A2, WIPI1, DDIT4, ABHD12, PPID, FERMT2, PLEKHB1, PLAC9, BMP7, NREP, CARNS1, ZNF770, TNNT1, IER5, MED13L, ALOX5AP, PTMS, CD226, BRCC3, CD59, CYFIP2, AKR1C1, GLIPR1, PALLD, TP53I11, IRAK3, JMJD1C, ZNF385A, DHX33, RBM27, EI24, PLEKHA5, MIA, FAM89A, CORO2A, TPD52, SLC2A1, TMC5, BTBD7, CFLAR, NIBAN1, BACE2, GZMB, BCL2L1, DNAJC15, ABHD2, RPN2, KRT18, PACSIN3, MYL6B, DPP7, OXCT1, KCNMA1, KLHL5, MLEC, B3GAT3, ID1, COX16, ZNF331, CMAS, MKKS, PLD4, CCN2, CDK4, ZCRB1, SPECC1, HMBS, CNP, POLR3A, LGALS9, MAPK13, NFIB, TPM1, KCTD9, ATP6V0D1, POP5, ACTA2, TIPIN, MTAP, MGST2, HAGHL, PCBD1
